Paper: PMC11938264
Source: Rummagene, which extracts columns of genes from supplementary tables. Genes are given as human symbols even where the study used another organism, and not in the table's order.

Column: main.nxml-Table_1-Unnamed_0
Genes (5): BAG6, C6orf47, CLIC1, GPANK1, PRB3

Column: main.nxml-Table_4-Age_group
Genes (6): BAG6, C6orf47, CLIC1, GPANK1, OCA2, PRB3
